Paper: PMC8945572
Gene lists read by software from the paper's tables and supplementary files (Rummagene). Names were converted to human gene symbols, whatever the organism studied; row order is not kept.

Column: biomolecules-12-00381.nxml--Unnamed_0
Caption: The IMGT Locus 5′ borne (IMGT_locus_5prime_borne) and the IMGT Locus 3′ borne (IMGT_locus_3prime_borne) (**Table 2**)  IMGT Locus 5′ and 3′ bornes of the IG and TR loci/Nb of SpeciesIGHIGKN.d. aIGLSLC5A1TRA/TRDTRBTRG
Genes (6): IGL, IGH, IGK, SLC5A1, TRG, TRB

Column: biomolecules-12-00381.nxml--Unnamed_4
Genes (5): EPHB6, DAD1, STARD3NL, RPIA, RSPH14
